Source: Rummagene, which extracts columns of genes from supplementary tables. Genes are given as human symbols even where the study used another organism, and not in the table's order.

Genes (2065): A2M, A4GALT, AAGAB, AANAT, AASDHPPT, ABCA3, ABCC5, ABCC8, ABCD3, ABCG2, ABHD3, ABHD5, ABHD6, ABI3BP, ABLIM1, ABR, ABTB2, ACADSB, ACBD6, ACCS, ACKR3, ACOT12, ACOT2, ACOT4, ACOT6, ACOT8, ACSL5, ACSM1, ACSM2B, ACSM4, ACTA1, ACTBL2, ACTR1A, ACVR1, ACVR1B, ACVRL1, ACYP1, ADA2, ADAM12, ADAM15, ADAM18, ADAMTS1, ADAMTS12, ADAMTS15, ADAMTS17, ADAMTS18, ADAMTS3, ADAMTS8, ADAMTSL1, ADCY1, ADGRA2, ADGRA3, ADGRB2, ADGRF5, ADGRL3, ADGRV1, ADK, ADNP2, ADRA1A, ADRB3, AFF3, AFG2A, AFMID, AGAP1, AGBL4, AGMO, AGPAT3, AHNAK, AIMP2, AK5, AK9, AKAP10, AKAP13, AKR1D1, AKR1E2, ALDH1A1, ALDH1A2, ALDH2, ALDH3A1, ALDH3A2, ALG2, ALK, ALMS1, ALOX12B, ALOX15B, ALOXE3, ALPI, ALPK2, ALPK3, ALPL, ALS2, ALX4, AMBP, AMIGO1, AMOTL1, AMPH, ANAPC2, ANGPT1, ANGPT4, ANGPTL4, ANK1, ANKMY2, ANKRD33, ANKRD33B, ANKRD49, ANKRD61, ANKRD66, ANKS1B, ANKS3, ANXA3, AP1B1, AP1G1, AP2A1, AP5S1, APAF1, APPBP2, AQP1, AQP9, ARF6, ARG2, ARHGAP21, ARHGAP27, ARHGAP5, ARHGEF10, ARHGEF11, ARHGEF16, ARHGEF17, ARHGEF3, ARHGEF4, ARID4B, ARID5A, ARID5B, ARL14EP, ARL4D, ARMC12, ARMC3, ARMC9, ARV1, ASAP3, ASCC1, ASCL1, ASMT, ASPG, ASPNAT, ASRGL1, ASTN2, ASXL2, ATAD1, ATAD5, ATF2, ATF7IP, ATG14, ATG4C, ATP10A, ATP11A, ATP12A, ATP2B2, ATP5F1C, ATP5F1E, ATP5IF1, ATP5MC3, ATP5PF, ATP5PO, ATP6V0E1, ATP6V1E1, ATP8A2, ATP8B4, ATP9A, ATRNL1, ATXN1, ATXN1L, ATXN7, ATXN7L2, AURKB, B3GALNT2, B3GALT9, B3GNT7, B4GALT6, BAALC, BABAM2, BACE2, BANF2, BANK1, BANP, BARD1, BAZ2B, BBLN, BBS2, BBS9, BCAS2, BCL2A1, BCL2L12, BEAN1, BEND4, BEND5, BEND7, BEST4, BHLHA9, BICC1, BICD2, BICDL1, BIN1, BIN2, BIRC5, BMP5, BNIP1, BOP1, BORCS6, BPI, BRF2, BRICD5, BRINP1, BRME1, BRSK2, BTBD19, BTLA, BUB3, BZW2, C16orf96, C19orf85, C1QL3, C1QTNF7, C1RL, C2, C2CD4D, C2CD5, C3orf85, C4BPA, C4BPB, C5, CA2, CA5A, CACNA1E, CACNA2D3, CACNB4, CACTIN, CADM4, CADPS2, CALD1, CALHM6, CALML4, CAMKMT, CAMSAP2, CAPSL, CARD19, CARMIL1, CARS1, CASKIN1, CAT, CATSPERD, CATSPERQ, CBLN1, CBLN2, CBLN3, CBR4, CBY1, CC2D1A, CCBE1, CCDC102B, CCDC106, CCDC141, CCDC146, CCDC149, CCDC170, CCDC180, CCDC182, CCDC188, CCDC57, CCDC66, CCDC81, CCER1, CCL20, CCNE2, CCNY, CCSAP, CCSER2, CCZ1, CD200, CD300A, CD300H, CD300LB, CD320, CD34, CD7, CD86, CDC20, CDC25B, CDC42BPB, CDCA7L, CDCP2, CDH10, CDH13, CDH2, CDH4, CDH5, CDH9, CDIP1, CDK14, CDK15, CDKAL1, CDKL4, CDON, CEBPD, CECR2, CELF2, CELF3, CENPB, CEP126, CEP290, CEP350, CEP41, CEP44, CEP68, CEP85L, CERS4, CERS6, CES1, CFAP299, CFAP300, CFAP57, CFB, CH25H, CHAT, CHCT1, CHN1, CHODL, CHP2, CHPT1, CHRNA1, CHRND, CHRNG, CHST3, CHSY1, CHURC1, CIMIP2A, CIMIP4, CIPC, CIZ1, CKAP5, CKS1B, CLIC5, CLN6, CLOCK, CLPSL2, CLSTN1, CLSTN3, CLTC, CLVS1, CMC1, CNBD2, CNIH4, CNNM1, CNOT6, CNPY1, CNR1, CNTN3, CNTN4, COBL, COL16A1, COL5A3, COL9A1, COLGALT1, COMMD4, COMMD7, COPB2, COPRS, COQ2, COX7A2L, COXFA4L2, CP, CPA1, CPA4, CPA5, CPAP, CPNE4, CPNE5, CPS1, CPT1C, CRB2, CRBN, CREB3L2, CREB5, CREBRF, CREM, CRISP1, CRLF3, CRMP1, CROCC2, CRP, CRYGN, CSF2RB, CSMD1, CSNK1D, CSNK2A2IP, CSRNP2, CSTPP1, CTC1, CTCFL, CTHRC1, CTNNA2, CTNNA3, CTNND2, CTSA, CTSH, CTSZ, CTTNBP2, CTTNBP2NL, CTXN2, CTXN3, CUEDC1, CUL1, CUL7, CUL9, CUX1, CUX2, CXCL12, CXXC1, CYB561D1, CYB561D2, CYB5R3, CYB5R5, CYC1, CYCS, CYP19A1, CYP27C1, CYP46A1, CYSRT1, DAAM1, DAB1, DACH1, DAP, DAPK1, DAPP1, DAZAP2, DAZL, DBNL, DBX1, DCAF1, DCAF15, DCPH1, DCST1, DCST2, DCTN5, DCTN6, DCUN1D5, DDO, DDX10, DDX17, DDX25, DDX4, DDX59, DEFB110, DEFB113, DEFB114, DELE1, DENND1A, DENND1B, DENND2B, DENND5B, DEPDC5, DEPTOR, DERL1, DGAT1, DGCR8, DGKH, DHODH, DHX40, DHX8, DLC1, DLG2, DLST, DMAC1, DMC1, DNAH7, DNAH8, DNAJB14, DNAJC5B, DNAJC8, DNASE1L2, DNER, DNMT3B, DNPH1, DNTTIP1, DOCK3, DOHH, DOK7, DPF1, DPM2, DPP4, DPP7, DPT, DPY19L3, DPY19L4, DPYD, DPYSL2, DPYSL3, DRC11, DRD1, DRD3, DSCAML1, DSCC1, DSE, DSG2, DSG3, DTWD2, DUSP23, DUSP5, DUT, DXO, DYNLT4, E2F2, E4F1, ECEL1, ECHDC1, ECI1, ECRG4, EDIL3, EEIG1, EEPD1, EFCAB10, EFCAB11, EFCAB6, EFEMP1, EFNA4, EFR3A, EGLN1, EGR4, EHBP1L1, EHD4, EHHADH, EHMT2, EIF2AK1, EIF2B2, EIF2B3, EIF2B5, EIF4E2, EIF5B, ELF5, ELMO1, ELMOD1, ELOVL1, ELOVL6, ELP2, EML1, EML4, EMP3, EMSY, ENOPH1, EPAS1, EPB41L3, EPHA6, EPYC, ERBB4, ERC1, ERCC4, ERCC6, ERCC6L2, ERI1, ERICH3, ERMP1, ERN2, ESF1, ETFA, ETS2, ETV4, EVI5, EXOC2, EXOC3L4, EXOC4, EXOC8, EXOSC4, EXT1, EXT2, F3, FABP12, FABP4, FABP9, FAH, FAM110A, FAM135A, FAM135B, FAM169A, FAM185A, FAM20C, FAM227A, FAM241A, FAM241B, FAM43A, FAM89A, FAM89B, FANCL, FARP1, FARS2, FARSB, FAT2, FBLN7, FBN2, FBN3, FBXL12, FBXL13, FBXL17, FBXL6, FBXL7, FBXO10, FBXO41, FBXO8, FBXW2, FCGRT, FCHSD2, FCRL6, FEM1B, FER, FER1L5, FFAR4, FGD3, FGF12, FGF14, FGF5, FGFR1OP2, FGL2, FHIP1A, FHIT, FIBCD1, FIG4, FIGN, FIGNL2, FIZ1, FKBP5, FKBP9, FKTN, FLAD1, FMN1, FMOD, FNDC3A, FNTB, FOXI2, FOXL3, FOXO6, FOXP2, FRA10AC1, FRAS1, FRMD3, FRMD5, FRMD6, FRMPD1, FRY, FSD1L, FSHB, FSHR, FSIP1, FST, FSTL5, FUS, FXN, FXYD4, FZD6, FZR1, GAB2, GABPA, GABRG2, GABRR3, GALNTL6, GATA3, GBE1, GCFC2, GCNT4, GFI1, GFM1, GGPS1, GHRHR, GHRL, GIPC3, GJA4, GJA8, GJB3, GJB4, GJB5, GLI3, GLS, GM2A, GNAI2, GNAO1, GNAT1, GNG2, GNPAT, GNPDA1, GNPTAB, GOLGA4, GOLM2, GOT1, GOT1L1, GPAA1, GPALPP1, GPAM, GPC5, GPC6, GPHRA, GPN1, GPR139, GPR158, GPR176, GPR61, GPR63, GPR83, GPRC5B, GPRC5C, GPX2, GRHPR, GRID1, GRID2, GRIK2, GRIK3, GRIN1, GRIN2D, GRIP2, GRM1, GRM7, GRM8, GRWD1, GRXCR2, GSAP, GSDMC, GTF2E1, GTF2F2, GTF2H1, GTF2I, GTF2IRD1, GTF3C1, GTPBP6, GUCY2D, GXYLT1, GYG1, GZMB, GZMH, H2AZ1, H3-3A, HAT1, HBEGF, HCN1, HCRTR1, HEATR4, HEATR6, HECTD2, HECW2, HELLS, HES5, HES7, HGF, HGFAC, HGH1, HHIPL1, HIBCH, HIKESHI, HIVEP1, HJURP, HK1, HLCS, HLTF, HMGA2, HMX2, HMX3, HNF1B, HNMT, HNRNPD, HNRNPDL, HNRNPF, HNRNPR, HPCAL1, HPGD, HPGDS, HPS3, HPS5, HPSE, HRH4, HS6ST3, HSBP1L1, HSD11B1L, HSF1, HSPA1L, HTD2, HTR1E, HTR3A, HTR3B, HTR3C, HTR6, HYAL1, HYAL2, HYAL3, HYI, HYLS1, IDNK, IFIT1, IFIT2, IFIT3, IFIT5, IFRD2, IFT70B, IGSF11, IL12B, IL1B, IL1R1, IL1R2, IL20RA, IL21R, IL22RA2, IL27RA, IL31RA, IL37, IL5RA, ILDR1, IMMP2L, IMPACT, IMPG1, INO80D, INPP4B, INSC, INSRR, INSYN1, INTS13, INTS8, IQCK, IQSEC1, IRF2BPL, IRF3, IRGC, IRX2, ISL2, ISOC2, IST1, ITGA1, ITGA11, ITGA2, ITGA9, ITGAD, ITGAM, ITGB5, ITGB8, ITGBL1, ITIH2, ITIH5, ITPR2, ITSN1, IYD, JAKMIP1, JAM2, JAZF1, JKAMP, JMJD1C, JMJD4, KANK3, KANSL3, KAT6A, KAT7, KATNIP, KBTBD11, KCNA5, KCNB2, KCNC2, KCND2, KCNG2, KCNG3, KCNH5, KCNH8, KCNIP1, KCNJ11, KCNJ14, KCNJ3, KCNJ4, KCNK13, KCNK6, KCNK7, KCNN2, KCNN3, KCNN4, KCNQ5, KCNV2, KCTD17, KCTD3, KCTD6, KCTD7, KCTD8, KDELR1, KDELR3, KDM2B, KDM5B, KDM7A, KERA, KHNYN, KIAA1217, KIAA1671, KIAA1755, KIF14, KIF16B, KIF26A, KIF2B, KIF2C, KIF3C, KIF5C, KIN, KLC4, KLF12, KLHDC2, KLHDC3, KLHDC4, KLHL25, KLHL29, KRT14, KRT15, KRT16, KRT19, KRT32, KRT36, KRT37, KRT9, KRTAP10-8, KRTAP12-2, KSR2, KTN1, KYNU, L3HYPDH, LACTB2, LAMA2, LAMC3, LAMTOR3, LANCL1, LAPTM4B, LARGE1, LARS2, LBP, LCN2, LCOR, LDHC, LDLRAD3, LDLRAD4, LEMD3, LEP, LEPROTL1, LHFPL5, LHFPL7, LHX4, LIN28B, LIN7A, LINGO2, LIPA, LIPC, LIPH, LIPI, LKAAEAR1, LLPH, LMBRD2, LMCD1, LMNTD1, LMO4, LMO7, LMTK2, LONP1, LOXHD1, LPAR1, LPCAT1, LPCAT2, LRCH1, LRFN4, LRMDA, LRP1, LRP1B, LRP4, LRPAP1, LRRC1, LRRC17, LRRC26, LRRC32, LRRC46, LRRC63, LRRC71, LRRC72, LRRC8B, LRRC8C, LRRK1, LRRN2, LSAMP, LSG1, LSMEM2, LTBP1, LTBP3, LTV1, LUM, LUZP2, LXN, LYPD5, LYPD6B, LYRM4, MACROD2, MAF1, MAIP1, MALRD1, MAN1A1, MAN1A2, MAN1B1, MAN2C1, MANF, MAP1B, MAP2K6, MAP3K11, MAP3K13, MAP4K3, MAP6, MAP9, MAPK10, MAPKAPK5, MARCHF1, MAST2, MATCAP2, MATN2, MAVS, MAX, MBD1, MBOAT4, MBP, MCF2L, MCM9, MDM4, ME3, MEA1, MED10, MED18, MED8, MEGF6, MEP1A, METAP1D, METTL24, MFSD12, MGAT5, MGRN1, MIB1, MICAL2, MICOS13, MIMS1, MINDY4, MIS18A, MITF, MLF1, MLH3, MLST8, MMEL1, MMP13, MMP16, MMP2, MN1, MND1, MOB2, MORC1, MORF4L1, MORN1, MORN3, MORN5, MPL, MPST, MRAP, MRC1, MRE11, MRGPRG, MROH1, MROH9, MRPL10, MRPL2, MRPL3, MRPL36, MRPL37, MRPL39, MRPL42, MRPL9, MRPS22, MRPS23, MRPS27, MRPS30, MS4A1, MS4A14, MS4A2, MS4A3, MS4A5, MS4A7, MSH5, MSTN, MT2A, MTERF4, MTHFS, MTR, MVB12B, MYBPC1, MYEF2, MYF5, MYF6, MYH13, MYH4, MYH8, MYLK3, MYO16, MYO6, MYOM2, MYOZ3, MYT1, NAALADL2, NACC2, NAF1, NAGK, NAIF1, NANOS3, NAV2, NBAS, NBL1, NCAPH, NCR3LG1, NDFIP1, NDOR1, NDST1, NDUFA7, NDUFA8, NDUFS6, NEDD4L, NEFH, NEIL1, NEK2, NEK9, NELFA, NELFB, NELFCD, NELFE, NELL1, NEMF, NEU1, NEURL2, NEURL3, NEUROD4, NEUROG3, NF2, NFIA, NFIC, NFS1, NIBAN3, NICOL1, NIPSNAP1, NKAIN2, NKX2-3, NKX2-5, NME8, NOG, NOL4, NOL4L, NOSIP, NOTCH2, NPAS3, NPBWR2, NPRL2, NPS, NPVF, NR3C1, NRARP, NRCAM, NRP2, NSD2, NSUN7, NT5C3A, NTM, NTRK1, NTRK2, NTS, NUB1, NUBPL, NUCB2, NUDT16L1, NUDT4, NUFIP1, NUP107, NUP133, NUP214, NVL, NWD2, NXPH4, OAZ3, ODAD1, ODC1, OGDHL, OLFM2, OLFML1, OOSP2, OPCML, OPLAH, OPRL1, OPTC, OR10H1, OR11H12, OR1A1, OR4Q3, OR52E2, OR52N4, OR52P1, OR6K6, OR6N1, OR6N2, OR7C2, ORAI1, ORC6, OSBPL10, OSBPL1A, OSBPL5, OSBPL7, OSBPL8, OSR1, OSTM1, OTOGL, OTUD7A, OTULIN, OTULINL, OXCT1, OXR1, P2RY2, P2RY6, P3R3URF, P4HA2, PAIP2B, PALLD, PALM2AKAP2, PANK2, PANK4, PAOX, PAPPA, PAPSS1, PAPSS2, PARD3B, PARM1, PARP12, PARVA, PASK, PBX1, PBXIP1, PC, PCCA, PCDH10, PCDH12, PCDH20, PCDH8, PCDH9, PCGF5, PCIF1, PCK1, PCMTD1, PCMTD2, PCNX3, PCSK1, PCSK2, PCSK5, PCYT1A, PDCD6IP, PDE11A, PDE1A, PDE3A, PDE4B, PDE4D, PDE6C, PDE7A, PDE8B, PDHB, PDLIM4, PDLIM5, PDZK1, PDZRN3, PEAR1, PEF1, PER1, PEX10, PEX5, PEX5L, PEX7, PFDN1, PFKFB2, PGAM2, PGBD2, PGF, PGLS, PGLYRP3, PGLYRP4, PGP, PHACTR2, PHACTR4, PHETA1, PHF19, PHF20, PHF3, PHIP, PHYH, PI15, PI16, PIAS1, PIAS2, PIK3AP1, PIK3C2B, PIK3C2G, PIK3CD, PIK3R3, PIN1, PIP5K1C, PIP5KL1, PIWIL3, PJA2, PKD1L3, PKHD1, PKIB, PLA2G4D, PLA2G4E, PLA2G4F, PLA2G7, PLAUR, PLCB1, PLCB4, PLCH1, PLCH2, PLEKHM1, PLK1, PLK3, PLPBP, PLPPR1, PLTP, PMAIP1, PMP2, PMS2, PMVK, PNPLA5, PNPLA8, PODNL1, POLDIP3, POLN, POLR1E, POMGNT1, POPDC1, POU6F1, POU6F2, PPFIBP2, PPHLN1, PPIC, PPIL1, PPM1K, PPP1R11, PPP1R12B, PPP1R14A, PPP1R14C, PPP1R3B, PPP1R7, PPP2R5D, PPP4R4, PRAP1, PRCC, PRDM16, PRDM5, PRDM6, PRDM8, PRELID2, PRELID3B, PRELP, PREPL, PREX1, PREX2, PRKACB, PRKCE, PRKCH, PRKD1, PRKG1, PRKN, PRL, PRM1, PRM2, PRM3, PRMT1, PRNP, PRP4K, PRPSAP1, PRR12, PRR14L, PRRC1, PRRG2, PRRT4, PRSS35, PRSS56, PRXL2B, PSMA5, PSMD5, PSMD7, PTAFR, PTCH2, PTEN, PTER, PTGES2, PTH2R, PTK7, PTPN3, PTPN9, PTPRB, PTPRG, PTPRM, PTPRN2, PTPRQ, PTPRR, PTPRT, PTX3, PUM3, PUS3, PUS7, PXDC1, PXK, PYCARD, PYCR2, QRICH2, QSOX1, QTGAL, QTRT2, R3HDM2, RAB10, RAB11B, RAB11FIP1, RAB15, RAB1A, RAB23, RAB4A, RABGEF1, RACK1, RAD51B, RAE1, RANBP1, RAP1B, RAP1GAP, RAP1GAP2, RAP1GDS1, RARRES1, RASGRF1, RASSF1, RASSF9, RBFA, RBFOX1, RBKS, RBM11, RBM15B, RBM19, RBM22, RBM28, RBM33, RBM34, RBM38, RBM39, RBM47, RBP4, RBP5, RCE1, RCN1, RCN3, RD3, RD3L, RDH11, RDH12, RDH8, REEP3, REG3A, RER1, RESF1, REV1, RFX1, RGS12, RGS19, RGS21, RGS7, RHBDF2, RHEB, RIC1, RIIAD1, RINT1, RIOX1, RIOX2, RIPPLY3, RLIG1, RLN3, RMI2, RMND1, RNF14, RNF144B, RNF145, RNF146, RNF150, RNF152, RNF157, RNF17, RNF186, RNF208, RNF224, RNF24, RNF39, RNMT, RNPS1, ROMO1, ROR1, RORB, RORC, RP9, RPAP2, RPL39, RPP14, RPRD1A, RPS28, RPS6KA5, RPS6KL1, RPS8, RRAS, RRBP1, RRM1, RRP1, RRP15, RRP36, RSPH10B, RSPO3, RSPO4, RSU1, RTN4R, RUBCNL, RUNDC3B, RXRA, RYR2, S100A12, S100A9, SAA4, SAFB, SAFB2, SALL1, SALL4, SAMD12, SAMTOR, SANBR, SAPCD1, SARAF, SATB2, SBK2, SBK3, SCAF1, SCAF8, SCAND1, SCAPER, SCGB1A1, SCGB2A2, SCMH1, SCML4, SCN10A, SCN11A, SCN1A, SCN7A, SCN8A, SCN9A, SCRN2, SCRT1, SCX, SCYGR8, SCYL1, SDE2, SDK1, SDR39U1, SEC13, SEC61B, SEC63, SEMA3A, SEMA3B, SEMA3D, SEMA3F, SEPHS1, SEPTIN12, SERHL2, SERINC5, SERPINA10, SERPINA6, SERPINH1, SESN2, SESTD1, SFT2D2, SFXN1, SGCZ, SGPL1, SGPP2, SGSM1, SH2D1B, SH2D2A, SH3BP5L, SH3RF1, SH3RF2, SHARPIN, SHC1, SHISA2, SHISA6, SHISA7, SHMT2, SIN3A, SINHCAF, SIPA1, SIPA1L3, SKA1, SKIC2, SKP2, SLAIN2, SLAMF8, SLC12A1, SLC14A2, SLC15A2, SLC16A3, SLC18A3, SLC19A3, SLC1A3, SLC1A4, SLC1A6, SLC22A16, SLC22A4, SLC22A5, SLC24A2, SLC24A4, SLC24A5, SLC25A12, SLC25A13, SLC25A25, SLC25A36, SLC27A1, SLC28A1, SLC2A5, SLC2A9, SLC30A1, SLC30A9, SLC34A3, SLC35D3, SLC36A1, SLC36A2, SLC36A3, SLC38A3, SLC38A9, SLC39A12, SLC39A6, SLC44A1, SLC44A4, SLC47A1, SLC47A2, SLC4A10, SLC4A1AP, SLC4A3, SLC4A9, SLC51A, SLC52A3, SLC66A2, SLC68A1, SLC6A6, SLC7A11, SLC7A5, SLC9A1, SLC9A9, SLC9C1, SLCO1C1, SLIT1, SLN, SMAD3, SMAGP, SMC3, SMCO4, SMG9, SMIM24, SMYD3, SNAP47, SNAP91, SNED1, SNRPD1, SNUPN, SNX21, SNX27, SNX5, SNX7, SOCS3, SOD3, SORCS1, SORCS3, SORT1, SOS1, SP2, SP6, SPAG9, SPATA16, SPATA25, SPECC1, SPHK1, SPIDR, SPINT2, SPINT4, SPMIP4, SPOCK1, SPOCK2, SPON1, SPRTN, SPRY1, SPSB4, SPTA1, SRD5A3, SRF, SRPK1, SRPK2, SSBP2, SSC5D, SSNA1, SSUH2, ST14, ST6GALNAC3, ST8SIA1, ST8SIA5, STAC3, STIM1, STK17B, STK3, STK32A, STOX2, STPG3, STRN, STXBP5L, SUFU, SULT4A1, SUPT7L, SUSD3, SUZ12, SVIL, SYCP3, SYN3, SYNGR2, SYNGR4, SYNPO, SYPL2, SYSRN, SYT12, SYT2, SYT9, SZT2, TAAR6, TAAR9, TAC1, TAC4, TACR2, TAF2, TAF3, TAFA1, TAFA2, TAMALIN, TANC2, TASOR, TASP1, TBC1D12, TBC1D15, TBC1D21, TBC1D5, TBCD, TBCE, TBCK, TBL1XR1, TBPL2, TBX19, TBX21, TBXA2R, TBXAS1, TCEA2, TCEA3, TCEANC2, TCERG1L, TCF7L1, TCL1A, TCL1B, TDP1, TDRD6, TDRD7, TDRD9, TDRKH, TEC, TECTB, TEKTIP1, TENT5A, TENT5B, TESPA1, TFCP2, TFPI, TGFBR1, THEM5, THOC5, THOC7, THRB, THSD4, THSD7A, THSD7B, THUMPD2, TIE1, TIGIT, TIMP3, TINCR, TIPRL, TJP2, TK1, TLE3, TLL1, TMBIM4, TMC8, TMCC3, TMCO4, TMED10, TMEFF2, TMEM106B, TMEM107, TMEM115, TMEM125, TMEM132C, TMEM140, TMEM143, TMEM158, TMEM165, TMEM167A, TMEM168, TMEM178A, TMEM178B, TMEM200A, TMEM201, TMEM210, TMEM215, TMEM235, TMEM250, TMEM33, TMEM41A, TMEM42, TMEM44, TMEM59, TMEM60, TMEM87B, TMPRSS11E, TMPRSS15, TMPRSS6, TNFAIP2, TNFSF18, TNFSF4, TNIK, TNNC2, TNNI3K, TNP2, TNS1, TOLLIP, TOMM20, TOMM5, TOPBP1, TOR4A, TP53INP1, TPH2, TPK1, TPRG1, TPRN, TPST1, TRAF1, TRAF5, TRAM1, TRAPPC10, TRAPPC11, TRAPPC3L, TRAPPC9, TRARG1, TRIB2, TRIM10, TRIM15, TRIM2, TRIM26, TRIM29, TRIM31, TRIM33, TRIM40, TRIM41, TRIM52, TRIM67, TRIM7, TRIM72, TRIM8, TRIML1, TRIML2, TRIO, TRIQK, TRMT2A, TRNP1, TRNT1, TRPC7, TRPM3, TRPM6, TRPM8, TSG101, TSKS, TSPAN1, TSPAN15, TSPAN5, TSSK4, TST, TTBK1, TTC13, TTC21B, TTC3, TTC39B, TTLL11, TTLL7, TTR, TUBB1, TUBB4B, TUSC2, TWIST2, TXNL4A, TYW5, U2AF2, UAP1, UBAC1, UBALD1, UBALD2, UBE2C, UBE2D4, UBE2E2, UBE2G2, UBE2N, UBE2O, UBE2QL1, UBE2U, UBL5, UBLCP1, UBQLN1, UGT3A2, UHMK1, ULK2, UMPS, UNC13A, UNC13C, UNC5A, UNC5C, UQCRFS1, URB1, USH1C, USP13, USP3, USP32, USP34, USP35, UTP6, UXS1, VAMP2, VARS1, VAV3, VCAM1, VDAC1, VEGFC, VEPH1, VIT, VLDLR, VPS35, VPS39, VRK2, VSIG10L2, VSTM2A, VTCN1, VTI1B, VWA7, VWC2, WDR1, WDR26, WDR5, WDR72, WDR86, WDR87, WDR97, WDTC1, WFDC3, WHR1, WIF1, WTIP, WWOX, WWP2, XKR6, XPO1, XRCC4, XYLT1, YAF2, YAP1, YIF1B, YOD1, YTHDC1, YWHAH, YWHAZ, ZBTB10, ZBTB12, ZBTB16, ZBTB18, ZBTB2, ZBTB20, ZBTB44, ZBTB5, ZBTB7B, ZC2HC1B, ZC2HC1C, ZC3H6, ZC3H8, ZDHHC14, ZDHHC17, ZDHHC19, ZDHHC3, ZDHHC8, ZFAND6, ZFP28, ZFYVE26, ZFYVE9, ZHX2, ZIC2, ZIC5, ZKSCAN8, ZMYND10, ZMYND11, ZNF10, ZNF114, ZNF140, ZNF165, ZNF236, ZNF26, ZNF283, ZNF304, ZNF335, ZNF354B, ZNF404, ZNF436, ZNF45, ZNF451, ZNF469, ZNF470, ZNF471, ZNF500, ZNF507, ZNF511, ZNF524, ZNF548, ZNF579, ZNF580, ZNF581, ZNF592, ZNF605, ZNF608, ZNF618, ZNF628, ZNF638, ZNF672, ZNF692, ZNF704, ZNF71, ZNF750, ZNF772, ZNF784, ZNF804B, ZNF821, ZNF831, ZNF84, ZNF865, ZNF891, ZNRD2, ZPBP, ZRANB2, ZSCAN16, ZSWIM1, ZSWIM3, ZSWIM4, ZZZ3
Column: skaf208_suppl_supplementary_table_s4.xlsx-Sheet_1-Unnamed_3

Paper: PMC12272057
